Source: Rummagene, which extracts columns of genes from supplementary tables. Genes are given as human symbols even where the study used another organism, and not in the table's order.

Genes (265): ACOT11, ACTB, ADAMTS12, ADGRA2, ADGRL2, AEBP1, AGPAT3, AKAP5, ALDH1L1, ALYREF, ANKRD29, ANXA1, AOC3, APLNR, APOD, APP, AQP4, ARHGAP31, ARHGEF1, ARHGEF25, ARHGEF6, ARPC5, ART3, ASAP2, ATP2B1, AXL, BRCA1, C1QB, C1QC, CA14, CAV1, CAV2, CAVIN2, CCDC102A, CCDC12, CD276, CD84, CD93, CDH5, CDK17, CDK6, CHPF2, CHST6, CILP, CIPC, CLDN5, CLIC4, CMIP, CNN2, CNNM4, CNPPD1, COL1A2, COL4A1, COL4A2, COL5A1, COL6A1, COL6A2, COLEC12, COLGALT1, CPNE2, CSK, CYYR1, DAAM2, DDN, DNAJA4, DOCK1, DPP4, DUSP29, EBF1, ECSCR, EEF1A1, EGLN1, EGR1, EHD4, EML4, EMP1, ENPP4, ENPP5, ENTPD1, ESRRA, ETS1, EVI2A, EVI2B, EXTL1, FBLN2, FBN1, FBP2, FBXL7, FBXO10, FBXW4, FEZ2, FGFR1, FHL2, FLNB, FLRT3, FSCN1, FYN, GAS2L3, GJA4, GLUL, GNB4, GNG2, GPR132, GUCY1A2, HACD1, HHATL, HK2, HNMT, HSPA2, HTRA1, ICE2, IDH3A, IFI6, IGF2, IGFBP7, IL2RA, IL4R, IP6K3, IRX3, ISLR, ITGA5, ITGB5, JMJD6, KCND3, KIAA0040, KIAA0408, KIRREL1, KIT, LAMA3, LAMA4, LAMB1, LCP2, LMF2, LOXL2, LRRC17, LRRC8C, LTBP2, LY6E, MANEAL, MAOB, MAP2K6, MASP1, MCAM, MILR1, MT1X, MT2A, MTFP1, MYADM, MYO1B, MYOF, NID1, NID2, NKIRAS1, NNMT, NPR1, NRIP2, NRP2, NUMB, OAS2, OGFOD1, OSBPL11, OXNAD1, PAIP2B, PARP12, PCDH12, PCOLCE, PEG10, PGLS, PGM5, PHLDA1, PLEKHF1, PLEKHO2, PLPPR2, PLXNB2, PLXND1, PPARGC1A, PPP1R3A, PPTC7, PRND, PRRG3, PSMB10, PSMD12, PTAFR, PTP4A1, PTPN3, PXDN, RALY, RAPH1, RASSF2, RGS10, RGS16, RNF146, RNF152, RNF185, S100A13, S100A16, S1PR2, SCNN1D, SELENOM, SELENOS, SELPLG, SERPINH1, SESN1, SESN3, SGCE, SH3BP5, SH3PXD2B, SIRPA, SLC12A9, SLC22A3, SLC25A12, SLC25A25, SLC37A2, SLC50A1, SLC66A2, SLC9C1, SMAD1, SMOC2, SNAI3, SOCS2, SOCS3, SORBS1, SPON2, SPRED1, STAT6, SULF2, SYNE3, SYT11, TACC1, TBC1D9, TCEAL7, TCF4, TGFBI, TGFBR2, THBS2, THBS4, THY1, TIMM17A, TIMP2, TMEM119, TMEM163, TMEM176A, TNFRSF10A, TNFRSF19, TNXB, TP53I11, TP53INP2, TRAM2, TSHZ2, TSHZ3, TSN, TTYH3, TUBA1B, USP2, USP20, VEGFA, VIM, WWP1, XPO4, XXYLT1, ZFP36L1, ZFP36L2, ZHX2, ZXDC, ZYX
Column: mmc6.xlsx-Sheet1-ENSEMBL
Caption: Multimedia component 6

Genes (266): ACOT11, ACTB, ADAMTS12, ADGRA2, ADGRL2, AEBP1, AGPAT3, AKAP5, ALDH1L1, ALYREF, ANKRD29, ANXA1, AOC3, APLNR, APOD, APP, AQP4, ARHGAP31, ARHGEF1, ARHGEF25, ARHGEF6, ARPC5, ART3, ASAP2, ATP2B1, AXL, BRCA1, C1QB, C1QC, CA14, CAV1, CAV2, CAVIN2, CCDC102A, CCDC12, CD276, CD84, CD93, CDH5, CDK17, CDK6, CHPF2, CHST6, CILP, CIPC, CLDN5, CLIC4, CMIP, CNN2, CNNM4, CNPPD1, COL1A2, COL4A1, COL4A2, COL5A1, COL6A1, COL6A2, COLEC12, COLGALT1, CPNE2, CSK, CYYR1, DAAM2, DDN, DNAJA4, DOCK1, DPP4, DUSP29, EBF1, ECSCR, EEF1A1, EGLN1, EGR1, EHD4, EML4, EMP1, ENPP4, ENPP5, ENTPD1, ESRRA, ETS1, EVI2A, EVI2B, EXTL1, FBLN2, FBN1, FBP2, FBXL7, FBXO10, FBXW4, FEZ2, FGFR1, FHL2, FLNB, FLRT3, FSCN1, FYN, GAS2L3, GJA4, GLUL, GNB4, GNG2, GPR132, GUCY1A2, HACD1, HHATL, HK2, HNMT, HSPA2, HTRA1, ICE2, IDH3A, IFI6, IGF2, IGFBP7, IL2RA, IL4R, IP6K3, IRX3, ISLR, ITGA5, ITGB5, JMJD6, KCND3, KIAA0040, KIAA0408, KIRREL1, KIT, LAMA3, LAMA4, LAMB1, LCP2, LMF2, LOXL2, LRRC17, LRRC8C, LTBP2, LY6E, MANEAL, MAOB, MAP2K6, MASP1, MCAM, MILR1, MT1X, MT2A, MTFP1, MYADM, MYO1B, MYOF, NID1, NID2, NKIRAS1, NNMT, NOMO2, NPR1, NRIP2, NRP2, NUMB, OAS2, OGFOD1, OSBPL11, OXNAD1, PAIP2B, PARP12, PCDH12, PCOLCE, PEG10, PGLS, PGM5, PHLDA1, PLEKHF1, PLEKHO2, PLPPR2, PLXNB2, PLXND1, PPARGC1A, PPP1R3A, PPTC7, PRND, PRRG3, PSMB10, PSMD12, PTAFR, PTP4A1, PTPN3, PXDN, RALY, RAPH1, RASSF2, RGS10, RGS16, RNF146, RNF152, RNF185, S100A13, S100A16, S1PR2, SCNN1D, SELENOM, SELENOS, SELPLG, SERPINH1, SESN1, SESN3, SGCE, SH3BP5, SH3PXD2B, SIRPA, SLC12A9, SLC22A3, SLC25A12, SLC25A25, SLC37A2, SLC50A1, SLC66A2, SLC9C1, SMAD1, SMOC2, SNAI3, SOCS2, SOCS3, SORBS1, SPON2, SPRED1, STAT6, SULF2, SYNE3, SYT11, TACC1, TBC1D9, TCEAL7, TCF4, TGFBI, TGFBR2, THBS2, THBS4, THY1, TIMM17A, TIMP2, TMEM119, TMEM163, TMEM176A, TNFRSF10A, TNFRSF19, TNXB, TP53I11, TP53INP2, TRAM2, TSHZ2, TSHZ3, TSN, TTYH3, TUBA1B, USP2, USP20, VEGFA, VIM, WWP1, XPO4, XXYLT1, ZFP36L1, ZFP36L2, ZHX2, ZXDC, ZYX
Column: mmc6.xlsx-Sheet1-SYMBOL
Caption: Multimedia component 6

Genes (36): BRCA1, CD276, CD84, CLIC4, CNN2, CNPPD1, COL4A1, COL4A2, CPNE2, CSK, DNAJA4, EBF1, ETS1, FBP2, FBXW4, FYN, HHATL, IGF2, IGFBP7, ISLR, KIAA0408, LAMB1, LMF2, LY6E, MILR1, MYO1B, PLEKHO2, RNF146, S1PR2, SESN1, SH3PXD2B, SIRPA, SNAI3, SPON2, TGFBI, VEGFA
Column: mmc7.xlsx-Sheet1-ENSEMBL
Caption: Multimedia component 7

Genes (37): BRCA1, CD276, CD84, CLIC4, CNN2, CNPPD1, COL4A1, COL4A2, CPNE2, CSK, DNAJA4, EBF1, ETS1, FBP2, FBXW4, FYN, HHATL, IGF2, IGFBP7, ISLR, KIAA0408, LAMB1, LMF2, LY6E, MILR1, MYO1B, NOMO2, PLEKHO2, RNF146, S1PR2, SESN1, SH3PXD2B, SIRPA, SNAI3, SPON2, TGFBI, VEGFA
Column: mmc7.xlsx-Sheet1-SYMBOL
Caption: Multimedia component 7

Genes (443): A2M, ABI3BP, ACE, ACLY, ACOT11, ACTB, ACTG1, ADA, ADAMTS12, ADAMTS15, ADAMTS5, ADGRL2, ADM, AEBP1, AHNAK2, AHR, AKAP12, AKAP19, AKR1C1, AKR1C3, ALDH1L1, ALYREF, AMY2B, ANXA1, APLN, APLP2, APOD, APP, ARAP1, ARHGEF1, ARHGEF6, ARL15, ARPC1B, ARPC5, ASAP2, ASPN, ASS1, ATL3, ATP1B1, ATP2B1, AXL, BCAT1, BGN, BMP5, BRCA1, BTG1, BTN3A3, C1QA, C1QB, C1QC, C1QTNF1, C1QTNF2, C1QTNF5, C1QTNF7, C1R, C1S, CA14, CAMK4, CAPS2, CAV1, CAV2, CBL, CCL21, CCN2, CCN5, CD276, CD44, CD68, CD74, CD84, CDC25B, CDK17, CDK6, CFH, CFI, CHMP6, CHRDL1, CILP, CKB, CLCN5, CLDN5, CLIC2, CLIC4, CLU, CMIP, CNN2, CNN3, CNNM4, CNOT12, COL14A1, COL15A1, COL1A1, COL1A2, COL3A1, COL4A1, COL4A2, COL5A1, COL5A2, COL6A1, COL6A2, COL6A3, COLEC12, COLGALT1, CPE, CPNE2, CPVL, CPXM2, CRISPLD2, CSK, CSRP2, CST3, CTHRC1, CXCL12, CYBRD1, DCLK1, DDN, DDR2, DIRAS1, DKK2, DKK3, DNAJB6, DNM1, DOCK1, DPP4, DPYSL2, DSC2, DVL2, ECM1, EDNRB, EEF1A1, EFEMP1, EFNB1, EGFR, EHD2, EHD4, EIF1, EIF4A2, EIF5B, EMILIN1, EMILIN2, EML4, ENPP1, ENPP2, ENPP4, ENPP5, ENTPD1, EPHA3, EVI2B, F13A1, F2R, FBLN1, FBLN2, FBN1, FBP2, FBXW4, FGFR1, FLNB, FLRT3, FNDC1, FNDC4, FOLR2, FOS, FSCN1, FSTL1, FUCA2, FUT8, FYN, FZD6, GANAB, GFRA1, GGH, GJA1, GLUL, GNAI2, GNAI3, GNB4, GNG2, GOLM1, GRN, GUK1, H2BC15, H3C12, HGF, HNMT, HSPA2, HTRA1, IDH3A, IDI1, IFI16, IGF1, IGF2, IGFBP3, IGFBP4, IGFBP7, IGSF3, IL32, IL33, IL34, IL4R, IMP3, INF2, INPP4B, IQGAP2, IRF3, ISLR, ITGA5, ITGA6, ITGAV, ITGB5, ITGBL1, ITM2C, JMJD6, KAZALD1, KCTD10, KIT, KITLG, KPNA4, KRR1, LAMA3, LAMA4, LAMB1, LAMB2, LANCL2, LAPTM5, LARS1, LCP2, LGALS3BP, LHFPL2, LIMA1, LOX, LOXL1, LOXL2, LRP1, LRRC17, LRRC8C, LTBP2, LUM, MAMDC2, MAN1A1, MAN2B1, MAP1B, MAP2K6, MARCKS, MARCKSL1, MASP1, MCAM, MFAP4, MGAT1, MIF, MMP16, MMP2, MMRN1, MSH6, MSN, MTHFD1, MYADM, MYCT1, MYD88, MYH9, MYL6, MYO1B, MYOF, NHSL3, NIBAN2, NID1, NID2, NOP16, NOTCH2, NPEPPS, NPR1, NRP2, NUMB, OAF, OAS2, OAS3, OGN, OLFML1, OLFML2A, OLFML3, OXNAD1, PABPC1, PALS1, PAMR1, PAPSS2, PARP12, PARVA, PCDH12, PCOLCE, PCSK5, PDGFD, PDGFRB, PECAM1, PEG10, PGLS, PGM5, PGRMC1, PHLDA1, PIP4K2A, PIP4K2B, PLAU, PLEK, PLEKHA4, PLEKHF1, PLEKHO2, PLOD1, PLOD2, PLP1, PLTP, PLVAP, PLXDC2, PLXNB2, PLXNC1, PLXND1, PODN, PPIB, PPID, PRCP, PRKACB, PRKD3, PRKX, PROCR, PROS1, PSMB10, PSMD12, PTBP1, PTER, PTGDS, PTMS, PTP4A1, PTPRC, PTPRK, PXDN, PXDNL, PYGL, RALY, RAPH1, RASSF2, RBP1, RGS10, RGS16, RHOC, RIC8A, RNASE1, RNF152, RPL3, RRAGC, S100A10, S100A13, S100A16, SAMD9, SASH1, SCRN1, SDC2, SEC24D, SELPLG, SEMA3C, SEMA5A, SERPING1, SERPINH1, SFRP2, SFRP4, SFT2D2, SH3BGRL3, SH3BP5, SHPK, SIRPA, SLC12A9, SLC16A1, SLC1A1, SLC25A30, SLC35F6, SLC37A2, SLC38A1, SLC4A4, SLC50A1, SLC9C1, SMOC2, SOCS3, SORBS1, SPARC, SPOCK2, SPON2, SPRED1, SRGAP2, SSC5D, ST3GAL4, STAT6, SULF2, SULT1A1, SVEP1, TACC1, TAGLN2, TBC1D14, TBC1D15, TBL1X, TEK, TGFB1, TGFB3, TGFBI, TGFBR2, THBS2, THBS4, THY1, TIMP2, TIMP3, TKFC, TLL1, TMCO4, TMEM107, TMSB10, TNFAIP8, TNFRSF10A, TNFRSF1A, TNFRSF21, TNXB, TPSAB1, TRAM2, TRANK1, TSKU, TSN, TSPAN4, TTYH3, TUBA1B, TUFT1, TYRP1, UBA7, UBXN1, VAPB, VASH2, VAT1, VCAN, VEGFA, VIM, VPS45, WDR49, WDR74, WWP1, XPO4, ZC3HAV1, ZFP36L2, ZNF541, ZNF770, ZYX
Column: mmc3.xlsx-Sheet1-Gene_id
Caption: Multimedia component 3

Genes (448): A2M, ABI3BP, ACE, ACLY, ACOT11, ACTB, ACTG1, ADA, ADAMTS12, ADAMTS15, ADAMTS5, ADGRL2, ADM, AEBP1, AHNAK2, AHR, AKAP12, AKAP19, AKR1C1, AKR1C3, ALDH1L1, ALYREF, AMY2B, ANXA1, APLN, APLP2, APOD, APP, ARAP1, ARHGEF1, ARHGEF6, ARL15, ARPC1B, ARPC5, ASAP2, ASPN, ASS1, ATL3, ATP1B1, ATP2B1, AXL, BCAT1, BGN, BMP5, BRCA1, BTG1, BTN3A3, C1QA, C1QB, C1QC, C1QTNF1, C1QTNF2, C1QTNF5, C1QTNF7, C1R, C1S, CA14, CAMK4, CAPS2, CAV1, CAV2, CBL, CCL21, CCN2, CCN5, CD276, CD44, CD68, CD74, CD84, CDC25B, CDK17, CDK6, CFH, CFI, CHMP6, CHRDL1, CILP, CKB, CLCN5, CLDN5, CLIC2, CLIC4, CLU, CMIP, CNN2, CNN3, CNNM4, CNOT12, COL14A1, COL15A1, COL1A1, COL1A2, COL3A1, COL4A1, COL4A2, COL5A1, COL5A2, COL6A1, COL6A2, COL6A3, COLEC12, COLGALT1, CPE, CPNE2, CPVL, CPXM2, CRISPLD2, CSK, CSRP2, CST3, CTHRC1, CXCL12, CYBRD1, DCLK1, DDN, DDR2, DDX39B, DIRAS1, DKK2, DKK3, DNAJB6, DNM1, DOCK1, DPP4, DPYSL2, DSC2, DVL2, ECM1, EDNRB, EEF1A1, EFEMP1, EFNB1, EGFR, EHD2, EHD4, EIF1, EIF4A2, EIF5B, EMILIN1, EMILIN2, EML4, ENPP1, ENPP2, ENPP4, ENPP5, ENTPD1, EPHA3, EVI2B, F13A1, F2R, FBLN1, FBLN2, FBN1, FBP2, FBXW4, FGFR1, FLNB, FLRT3, FNDC1, FNDC4, FOLR2, FOS, FSCN1, FSTL1, FUCA2, FUT8, FYN, FZD6, GANAB, GFRA1, GGH, GJA1, GLUL, GNAI2, GNAI3, GNB4, GNG2, GOLM1, GRN, GUK1, H2BC15, H3C12, HGF, HNMT, HSPA2, HTRA1, IDH3A, IDI1, IFI16, IGF1, IGF2, IGFBP3, IGFBP4, IGFBP7, IGSF3, IL32, IL33, IL34, IL4R, IMP3, INF2, INPP4B, IQGAP2, IRF3, ISLR, ITGA5, ITGA6, ITGAV, ITGB5, ITGBL1, ITM2C, JMJD6, KAZALD1, KCTD10, KIT, KITLG, KPNA4, KRR1, LAMA3, LAMA4, LAMB1, LAMB2, LANCL2, LAPTM5, LARS1, LCP2, LGALS3BP, LHFPL2, LIMA1, LOX, LOXL1, LOXL2, LRP1, LRRC17, LRRC8C, LTBP2, LUM, MAMDC2, MAN1A1, MAN2B1, MAP1B, MAP2K6, MARCKS, MARCKSL1, MASP1, MCAM, MFAP4, MGAT1, MIF, MMP16, MMP2, MMRN1, MSH6, MSN, MTHFD1, MYADM, MYCT1, MYD88, MYH9, MYL6, MYO1B, MYOF, NBL1, NHSL3, NIBAN2, NID1, NID2, NOMO2, NOP16, NOTCH2, NPEPPS, NPR1, NRP2, NUMB, OAF, OAS2, OAS3, OGN, OLFML1, OLFML2A, OLFML3, OXNAD1, PABPC1, PALS1, PAMR1, PAPSS2, PARP12, PARVA, PCDH12, PCOLCE, PCSK5, PDGFD, PDGFRB, PECAM1, PEG10, PGLS, PGM5, PGRMC1, PHLDA1, PIP4K2A, PIP4K2B, PLAU, PLEK, PLEKHA4, PLEKHF1, PLEKHO2, PLOD1, PLOD2, PLP1, PLTP, PLVAP, PLXDC2, PLXNB2, PLXNC1, PLXND1, PODN, PPIB, PPID, PRCP, PRKACB, PRKD3, PRKX, PROCR, PROS1, PRRC2A, PSMB10, PSMD12, PTBP1, PTER, PTGDS, PTMS, PTP4A1, PTPRC, PTPRK, PXDN, PXDNL, PYGL, RALY, RAPH1, RASSF2, RBP1, RGS10, RGS16, RHOC, RIC8A, RNASE1, RNF152, RNH1, RPL3, RRAGC, S100A10, S100A13, S100A16, SAMD9, SASH1, SCRN1, SDC2, SEC24D, SELPLG, SEMA3C, SEMA5A, SERPING1, SERPINH1, SFRP2, SFRP4, SFT2D2, SH3BGRL3, SH3BP5, SHPK, SIRPA, SLC12A9, SLC16A1, SLC1A1, SLC25A30, SLC35F6, SLC37A2, SLC38A1, SLC4A4, SLC50A1, SLC9C1, SMOC2, SOCS3, SORBS1, SPARC, SPOCK2, SPON2, SPRED1, SRGAP2, SSC5D, ST3GAL4, STAT6, SULF2, SULT1A1, SVEP1, TACC1, TAGLN2, TBC1D14, TBC1D15, TBL1X, TEK, TGFB1, TGFB3, TGFBI, TGFBR2, THBS2, THBS4, THY1, TIMP2, TIMP3, TKFC, TLL1, TMCO4, TMEM107, TMSB10, TNFAIP8, TNFRSF10A, TNFRSF1A, TNFRSF21, TNXB, TPSAB1, TRAM2, TRANK1, TSKU, TSN, TSPAN4, TTYH3, TUBA1B, TUFT1, TYRP1, UBA7, UBXN1, VAPB, VASH2, VAT1, VCAN, VEGFA, VIM, VPS45, WDR49, WDR74, WWP1, XPO4, ZC3HAV1, ZFP36L2, ZNF541, ZNF770, ZYX
Column: mmc3.xlsx-Sheet1-Gene_name
Caption: Multimedia component 3

Paper: PMC8355925
